Paper: PMC12193262
Source: Rummagene, which extracts columns of genes from supplementary tables. Genes are given as human symbols even where the study used another organism, and not in the table's order.

Column: ijms-26-05783.nxml-Table_1-Protein
Genes (5): ADCK1, ADCK2, ADCK5, COQ8A, COQ8B
